Paper: PMC7885891
Source: Rummagene, which extracts columns of genes from supplementary tables. Genes are given as human symbols even where the study used another organism, and not in the table's order.

Column: mmc1.docx-0-Cytokine; mmc1.docx-1-Cytokine
Caption: Supplementary data 1
Genes (7): IL6, IL10, IL17A, IL4, CCL5, VEGFA, CCL2
